Paper: PMC7554653
Gene lists read by software from the paper's tables and supplementary files (Rummagene). Names were converted to human gene symbols, whatever the organism studied; row order is not kept.

Column: mmc2.xlsx-ST1A-Unnamed_1
Caption: (Figure 1). Of the 10 genes with segregating variants in at least two families (**Table S1**)  Table S1. Point Mutations and CNV Segregated Mutations in 20 TN Families, Related to Figure 1(a) Genes with at least two segregated mutations in 20 TN families.(b) Segregated CNVs in 20 TN families
Genes (10): LRP1B, RBM20, MYH13, PLEC, CFTR, HEPHL1, SCN5A, ATP6V1F, DNMT3B, SDHA

Column: mmc6.xlsx-ST5A-a_Top_10_genes_from_gene_burden_analysis_for_damaging_LoF_and_D-mis_variants_with_MAF_1_10-4
Caption: in cases (enrichment = 3.7, p value = 2.4 × 10−6; Figure 3A and **Table S5**)  Table S5. Gene Burden Analysis for Heterozygous Variants and Case-Control Analysis for X-Linked Hemizygous Variants, Related to Figure 3(a) Top 10 genes from gene burden analysis for damaging (LoF and D-mis) variants with MAF ≤1✕10−4. The genome significance cutoff is 2.6✕10−6, 0.05/19347. Gene with genome-wide significance is in red.(b) Damaging heterozygous mutations in CACNA1H at MAF≤1✕10−4.(c) Case-control analysis of rare damaging hemizygous variants (MAF≤5✕10−5) in 32 European male cases compared with gnomAD European male subjects.(d) Damaging hemizygous mutations in CACNA1F at MAF≤5✕10−5
Genes (10): PCCB, CYP4F11, ARHGEF38, CAPN12, ZNF549, NDUFB2, SLPI, GJA9, H6PD, CACNA1H

Column: mmc6.xlsx-ST5C-c_Case-control_analysis_of_rare_damaging_hemizygous_variants_MAF_5_10-5_in_49_male_cases_compared_to_gnomAD_male_subjects
Genes (16): GATA1, ADGRG4, SYTL5, DKC1, ARSH, MAGEC3, ABCD1, XPNPEP2, CACNA1F, ITGB1BP2, FAAH2, ATP7A, TRPC5, FLNA, PDHA1, ARHGEF6

Column: mmc4.xlsx-ST3C-Unnamed_3
Caption: (GABRG1, TRAK1 [Figure 2A]; enrichment = 226.6, adjusted p value = 5.9 × 10−3 [**Table S3**)  Table S3. Enrichment Analysis for Variants in GABA Receptor-Binding Genes, Related to Figure 2(a) Significantly enriched GO terms from g:Profiler Gene Ontology (Molecular Function) analysis using 10 genes with damaging de novo mutations and with brain expression rank ≥75%.(b) De novo enrichment analysis in GABA receptor-binding genes.(c) Nine de novo and rare transmitted/unphased mutations in genes encoding GABA receptor-binding proteins.(d) Case-control analysis for variants in GABA receptor-binding genes
Genes (6): GABRG1, TRAK1, GABRA5, JAKMIP1, PLCL1, ARFGEF2

Column: mmc3.xlsx-ST2C-Unnamed_5
Caption: expected Poisson distribution and closely matching the burden of DNMs in the control cohort (**Tables S2**)  Table S2. De Novo Variants in 70 TN Trios, Related to Figure 2(a) De novo mutation rate closely approximates Poisson distribution in cases and controls.(b) De novo enrichment analysis in 70 TN cases and 1,798 controls.(c) Detailed information of de novo mutations.(d) De novo CNVs from 70 TN trios
Genes (74): UNC80, ZNF782, SCN10A, C2CD2, HDAC9, EEF2, COL6A6, EXTL3, HACD1, LONRF1, DNAH1, FRMD4A, KIF1B, HESX1, SERPINH1, TEX14, CASP8, YAP1, STAG1, TRPM5, CDH11, ZNF467, GABRG1, ARSH, TFIP11, AGBL3, KCNK1, SLC23A1, YLPM1, ASB1, CCDC59, STOML3, SERPINB6, SCN7A, MYOM1, CTNNA2, DNAH10, AGER, H4C2, SMOC1, KIDINS220, USP47, ATR, MIA3, ATCAY, COL7A1, PDF, PSD2, RETREG3, OR52M1, TRAK1, BCL11B, HOXD11, DLG3, UBXN7, RIC1, NID1, MSX1, ZFYVE9, PHETA1, TSPEAR, AQR, ARC, NOC4L, MYBPC2, CCSER2, CCDC90B, LDHA, DHX30, ZRANB3, DCAF10, ARMC8, ASTN2, TMC2

Column: mmc3.xlsx-ST2D-Unnamed_4
Genes (7): SZT2, SCUBE1, RECQL4, PAX7, MGAT5B, ZDHHC11, NKX6-2
